Paper: PMC12506512
Gene lists read by software from the paper's tables and supplementary files (Rummagene). Names were converted to human gene symbols, whatever the organism studied; row order is not kept.

Column: main.nxml-Table_1-Rearrangement
Genes (6): ABL1 ALK KMT2A RARA RET ROS1
